Paper: PMC12906199
Source: Rummagene, which extracts columns of genes from supplementary tables. Genes are given as human symbols even where the study used another organism, and not in the table's order.

Column: main.nxml-Table_1-Drug_target
Genes (5): LTA PLA2G1B ACE2 TNF IL6R

Column: main.nxml-Table_2-Exposure
Genes (8): FCGR2A TNF LTA IL6R PLA2G1B FCGR3B FCGR2B NFKB1
